Paper: PMC9633284
Source: Rummagene, which extracts columns of genes from supplementary tables. Genes are given as human symbols even where the study used another organism, and not in the table's order.

Column: CAS-113-3657-s001.xlsx-Table-SUPPLEMENTARY_TABLE_Reported_rate_of_gene_mutations_in_MPC_of_various_cancers
Caption: fibrosarcoma homolog B (BRAF), is reportedly more frequently detected in MPC than non‐MPC (Table **S1**)  Table S1  Click here for additional data file
Genes (65): ERBB2, CTNNB1, AMER1, PTEN, CELSR2, PIK3R1, KMT2C, MSH2, PIK3C3, BBS12, DAXX, ALK, ROS1, FOXA1, SEC63, ZFYVE26, CDH1, FOXO3, BBS9, RB1, SPTLC3, KIF26A, AFF2, RYR2, CDKN1B, NF1, EGFR, GATA3, EIF2B5, CBFB, SYNRG, SF3B1, UBR4, PCF11, CDC27, ST7L, RUNX1, MAP2K4, CEP192, CTCF, NCOR1, PTPN21, THSD4, MAP3K1, PTPN22, PBRM1, PMS1, TRMT5, FMN2, IKBKE, CDKN2A, CASP8AP2, APC, DNAH9, PTPRD, TP53, AKT1, TAF4, BRAF, PLCL1, TBX3, KRAS, HSP90B1, NRG1, TTF1
